Paper: PMC6064721
Gene lists read by software from the paper's tables and supplementary files (Rummagene). Names were converted to human gene symbols, whatever the organism studied; row order is not kept.

Column: fimmu-09-01699.nxml--Genes
Caption: the SYBR Premix Ex Taq TM system (TaKaRa Bio) and primers shown in Table **1**  The RT-PCR primers of interested genesIL-6MPOTNF-αSOCS1SOCS2SOCS3β-Actin
Genes (5): SOCS1 MPO SOCS2 IL6 SOCS3
